Paper: PMC13517652
Source: Rummagene, which extracts columns of genes from supplementary tables. Genes are given as human symbols even where the study used another organism, and not in the table's order.

Column: v1.xml-Table_1-Comparison
Genes (14): PAH, CP, ALOX5, HSPA1A, TNC, MECR, SPTA1, HSPA4, ERMAP, RHAG, AHSP, DNAJA4, ALOX15, LAMB1
